Paper: PMC4757102
Gene lists read by software from the paper's tables and supplementary files (Rummagene). Names were converted to human gene symbols, whatever the organism studied; row order is not kept.

Column: pone.0146759.s002.xls-Table_C-Table_C
Caption: an independent set of 33 genes reported in obesity literature (See Table A in **S2 File**)  Tables A through J are present in this document.(XLS)  Click here for additional data file
Genes (1173): PDE3B, CAV1, IL18R1, LAMA5, TSC2, IRAK4, ABCC3, NANOS2, LTB4R, BMAL1, HSD3B2, VEGFA, ATF3, PCYT2, RPS19, SDC1, OPRM1, KCNQ1, CDH17, SAA4, ALDH1A2, ATF6, DPP4, MMP14, MTNR1B, MAP2K3, BRS3, MTFR1, TRIM3, RDH5, SERPINA7, HRH1, NDN, APOD, NBR1, FGF18, MGLL, NOX3, MEPCE, GLUD1, GPRC5B, ARL6, NOD1, NEIL1, NOS1AP, BTG2, CPT1A, RPTOR, CRTC1, CRTC3, ACSM1, CPE, NOCT, IL5, CTSS, NOS3, NCOA1, CAPN1, CANX, OSBP, COL6A3, CDK4, PDE4B, DHCR24, HTR2A, KISS1R, IRGM, FOXO4, THBS1, NSF, ADAM17, AKR1C2, CDK9, IL22, SAA1, JAK2, HMOX1, ANXA2, SORCS1, AVPR1A, HSD17B7, CASR, NUFIP1, AKR1B1, CELSR2, GATA2, ADCYAP1R1, SPARC, CDH13, RXFP2, OCA2, TBC1D1, ERBB2, BGN, FFAR4, MLYCD, NRP1, CD44, TLR8, TCF7L1, TAS1R1, GYS2, ADH1A, SCAF1, CYP2C19, ANXA1, NHLH2, RBP1, EEA1, GRB2, LPIN2, PAX3, SLC25A13, RGS2, NOS1, CXCL11, CERS2, EGF, MDK, AGTRAP, APOM, TCF4, ESRRB, CYP1A2, ABCB1, DEGS1, AIF1, TIGD7, MAP3K8, APOA2, TULP1, PRKACA, MTMR9, NOS2, ZMPSTE24, RAG2, SUMO1, IGF2, RBBP8, CCL19, SFRP4, CAPN3, HDAC4, SCAP, TFE3, IL15RA, CD58, CXCL1, TIMP1, RAI1, ADIPOR1, XIAP, TICAM1, ATP5F1C, NRTN, MFRP, STC1, HPR, BBS5, CYP2B6, HDAC2, KIFC3, TSPO, ACE, CCNI, DUSP3, MIF, RENBP, ANGPTL2, SERPINA12, ABCB11, EGFL6, FADS2, SIRT3, TARDBP, ADAM12, ZEB1, SLC4A3, BHMT, INSL3, BBS7, LINGO2, CASP14, ADORA1, FOXC2, MSTN, PCSK9, AOC3, APC, CBR1, HLA-DRB1, SLC7A7, CLU, TACR1, NCOA2, VGF, INHBA, FAIM2, CYP2C9, HSPA5, C1QTNF5, RHO, BRD2, ACTA1, SPP1, TRHR, OXTR, HES1, CCR6, TNC, TNFRSF1A, RP1, FABP2, HR, NR3C1, AKT2, ARID5B, HRG, SMAD3, IL1R2, CCR2, ACOT11, MTMR11, ACSS2, F11, KCNMA1, VIP, TSPAN8, ADRA2B, BCR, NFKB1, ACOX1, P4HA1, GNB3, AACS, THBS2, CEBPA, TRH, RHEB, SMARCA2, APOBEC1, CPT1B, IL18, LYPLAL1, ACTN2, SKOR1, CYP2J2, CPA2, CYP11B1, NNAT, SRC, TYK2, CCR4, AKR1C3, RGS7, CDKN1B, NRG1, APPBP2, GGN, CCL16, GCNT2, TNMD, PSMD9, CLTRN, PLTP, TLR1, CYFIP1, RBFOX1, CDH2, REN, CNOT3, TUB, IGFBP5, SOD2, KLF2, RNF4, INPPL1, AMOT, HTR3A, LBP, CREB1, BBS9, HTR7, PTGIS, SIM1, FTO, SH2B1, KDM3A, DOK5, ABHD5, BMPR1A, WRN, TXNIP, ZFP36L1, MAT1A, VPS13B, PCSK7, GSTA4, CTSD, INPP5E, ALDH1A3, BTC, AQP1, MGAT2, TSC1, PTX3, MFN2, PARP1, EDIL3, CDC123, LRP1, ACHE, KCNK4, UBE3A, SIRT1, C3, PCSK1, ABCA1, CCL4, TWIST1, GAD2, FAS, GPAM, SLC5A1, UBASH3A, FGFR2, FADS1, HMGA2, PPARD, ARNT, GALP, PTPN22, KDM4C, SLC9A3, CYP7A1, KRT18, MEST, BNIP3, KSR2, COL1A1, C1QTNF9, CYP3A4, EXT2, PPARA, APOE, MAOA, AEBP1, DAXX, TXN, AQP7, CXCL14, SCD, HERPUD1, CNR1, RNASEL, CEBPB, RORA, APPL2, PCSK4, SCG2, PTPN6, HDAC1, HIC1, EHHADH, APPL1, DDAH1, CYP8B1, PREP, PRRX1, PLSCR3, HCN2, C1QTNF1, ZFP36, LIN7C, ARCN1, LEP, NRF1, BBS1, HIF1A, ARAP1, RPS29, SLC2A8, IL4, NPC1L1, CCL11, TRIM32, BACE1, LCT, ALMS1, GRK2, IRS1, LITAF, ACACB, CD2, CCL25, APLP2, ADRB3, NPPA, PDIA3, HSD11B1, MRAP, MAP3K5, KLF15, TAS1R3, SGMS2, GABRA6, GAPDH, CES3, NRXN3, HHEX, LMF1, VEGFD, PDE11A, ADIPOR2, ADA, FA2H, DGAT1, IL17A, MYD88, KISS1, OAZ1, ADRB1, SPHK1, MAGEL2, TRARG1, BBS2, NR3C2, UCN2, GARIN1B, TSN, PLIN4, SLC2A1, BBS4, LIN9, CMKLR1, CYP17A1, ZC3HC1, SEC16B, NAT2, SDCCAG8, CCNE2, PCIF1, LPL, MLXIPL, HK1, PRL, IP6K1, STX4, ADHFE1, CD163, DHFR, NGFR, XCR1, CADM2, APOA5, TBL1Y, FSTL3, APOC1, VEGFB, TPH2, CDKAL1, UCP2, LYVE1, TIA1, PRCP, CRP, SREBF2, ZNF16, KCNJ11, RBP4, UTS2, SNCA, NCOR2, FABP4, ATP2A1, PTGER3, CRYGC, ACADVL, ALOX5, TMEM37, ITGAM, ACSL4, BMAL2, GHRL, CD69, CCR1, ZFP69, FGFR4, E2F4, IGFBP1, CTSK, RHOA, CREBBP, WWTR1, ADIPOQ, HDAC5, PDE1A, CUL4B, TFAP2A, RHOQ, ADRA2A, SH2B2, IRF3, FBN2, WNT5B, IRF9, CACNA1G, ARHGEF7, HPGDS, PON1, IRS2, TDO2, SLC9A1, PLIN5, ARL15, GSS, SCARB1, HGF, CXCR2, CEBPD, DIO2, SLC6A2, GHR, F8, SOCS1, SIRT2, NR4A3, IL33, FAAH2, APOH, VLDLR, CCL8, HNF1A, TMEM18, SYCP2, PDK4, UQCRC1, PDGFRB, PDE3A, ESR1, CCR7, ACADM, TF, PON3, THPO, ELOVL3, GRN, TPO, ENPP1, E2F8, ADRB2, APOL1, VAMP2, PRKAR2B, PRDM16, KIF5B, HTR2B, CEBPG, ANKH, UCP1, HTR2C, DUSP12, RGMA, TREM1, MGP, ZPLD1, BMP4, CD4, LGI1, CYP19A1, NPR3, DUSP1, CES1, SELPLG, DRD2, TNKS, LIPG, NMS, KCP, APOC3, NPC2, NR2C2, NMU, BCHE, PPARGC1A, APP, VCAN, KCNJ8, RAMP2, MGRN1, DEXI, ALPL, VTN, TLR3, CCN1, ACOT1, EID1, TFF3, MSX2, MVK, CXCL16, MIGA1, TCF7L2, OXT, CDON, VDAC1, MCHR2, ABCB5, CCR5, SELENOP, TNFRSF17, TALDO1, RARA, IKBKB, LIPC, ABCC9, SLC25A25, ANGPTL3, SGIP1, FOXP2, GCLM, CYP1A1, SOCS3, PTGER2, LRP5, KLF5, KRAS, AKR1C1, PLSCR1, ISL1, F9, FGF21, SLC2A4, CALR, GHRH, SLC17A1, ACVR1C, AGRP, HLA-DRA, CDH12, GSTP1, LIPE, NPB, ACACA, UGT1A1, CD40LG, ELOVL6, CAMKK2, PTN, ITGB2, DAG1, COMT, HDC, F11R, SLC5A2, LMNA, XCL1, GDF3, HMGB1, ARF6, NR5A1, ANKS1B, SLIT3, ADAMTS9, HK2, PNMT, FGF1, SLC4A4, MPZL2, ETV5, FABP7, BDNF, PCK2, ASPM, ENO2, TNFRSF14, GHSR, MACROH2A1, INS, PPARG, MED1, CLOCK, VAMP8, NEUROD1, ACTB, TULP3, DFFA, SLC6A3, HLA-DQB1, FAM8A1, CDKN2B, ATG5, PON2, DNMT3A, CCNB1, WDTC1, CD53, IL1RN, ERC2, MKKS, DGKD, PDAP1, IL1A, E2F1, PSEN1, CD34, AKT1, THEM4, TRA2B, MKRN3, TXNRD1, AQP9, MSRA, KCNK2, SLC27A2, TIRAP, CRY1, CCR3, ANGPTL4, RXFP3, HNF1B, CETP, ASCL1, LPAR1, SOX4, PYY, TUFM, MLN, SYCE1L, PTH1R, RXFP4, SLC6A11, TULP2, WT1, MFGE8, AGPAT2, CX3CL1, AHI1, CCL2, FABP3, XBP1, WNT4, ID2, HTR5A, THRB, SFRP5, KLF7, RIPK3, DUSP2, KL, CSF3, KCTD15, NMB, CLIC5, FITM2, INSIG1, PRDX3, AMACR, USF2, CXCL8, CCND1, OR7D4, JAG1, PRMT1, QPCTL, AGTR1, CRABP1, MC4R, INSL5, CD36, NPW, LEPROT, SLC44A5, HOXA5, TMOD3, TIMP4, AHNAK, MTCH2, NR1H2, CYP21A2, GAL, CTNNBL1, LIPH, GCKR, COMP, MAPK1, ATXN2, HOXA9, PROK2, LIN28B, ATRN, CAMK2D, MT-ND2, YY1, ANXA6, CNR2, RALA, APBB3, TTR, PPP1R12C, JAZF1, AGTR2, GPX3, PARK7, CACNA1F, CTNNB1, GRB14, AMH, FXYD1, MT-CO2, SORBS1, SF1, CYP2D6, SIK2, XAB2, MGAT3, FOXO6, NANOS1, LAT, PRMT2, S100A4, CCL18, THY1, AREG, CYP2E1, NCF1, SLC6A14, GPT, MC1R, ABCC8, IL15, CCK, STAT6, NUCB2, ZNF197, PTPN11, VTI1A, PCNT, IL16, FOXM1, CRHR1, ACSL1, ACE2, THRSP, ASIP, CCDC3, FNTA, TSHZ1, SREBF1, DDX5, SERPINE1, ABCB4, HYOU1, PTGS2, VCAM1, NOTCH3, SP7, STAT5A, CYBA, GNAS, GPAT4, FASN, FGF19, MT1E, APLN, GUCY2C, UCN3, CPT1C, CCL3, MCAT, IAPP, NOX4, MLXIP, CYP4A11, A2M, CXCL5, CBS, ACSM3, PTPN3, ANGPT1, DKK1, FST, IL6, BAX, CRAT, DRD1, APOA1, MARK3, PTH, MSH3, TFAM, CCL7, C1QB, QRFP, FAT1, DEFA5, SOX6, MLH1, NPFFR2, SLCO1B3, RP9, SMAD4, FGFR3, NPY2R, MRS2, MARK2, ROCK1, LPA, IL23R, CCN2, FGFR1, AMY1A, GPER1, TBK1, MMP1, LIPA, IGF2BP2, MBD4, LCE1C, ICAM1, ACAA2, POSTN, SLC2A12, GSTK1, ARPC2, TLR7, AGT, DUSP6, RAF1, ALOX5AP, AZGP1, ATF4, HNF4A, CNTF, NTRK2, TCN2, ABCG1, IGF1, KHK, ABCC1, DRD4, MAP2K1, SULT1E1, ADRA1A, NFKBIA, POMC, TIMP3, COL18A1, LDLR, PNO1, ACSL5, OS9, SYK, ANG, ANPEP, NR5A2, MGAT4A, NAMPT, SSTR5, AANAT, GABARAPL2, LSR, TTLL7, LUM, ALDH1A1, BMP2, STEAP4, MT2A, TSHR, ACAT1, FMR1, IRF6, RORC, SLC13A5, NAPEPLD, NMBR, SDC3, EMX2, PHEX, ASCL4, MECP2, GRM5, AHSG, PTGER4, ID1, ZFP36L2, GNPDA2, AURKB, MMP2, TRPV4, F13A1, SFRP1, ID4, IL6R, ARC, CD38, CDKN1C, CMKLR2, RBL2, WDR35, NRSN1, RARRES2, SARM1, CRH, BMP3, HP, KDR, BAG3, MALT1, PTEN, TNFRSF1B, CERK, CD68, BCL11A, LPIN1, BRCA2, UGT2B7, NRM, LTF, OLR1, KMT2C, PCMT1, ERCC5, ENHO, FIS1, VASP, ENO3, NMUR2, ADCY5, FCGR3A, SERPINA6, NPC1, IL2, LYRM1, C1QTNF3, RUNX1T1, BRCA1, CEACAM1, C8B, MGAT1, ADCY8, CYP11A1, MAPK9, FCGR3B, WWOX, CYP11B2, FOXO1, BCL2, MAP2K4, BTD, FABP5, NFE2L1, IL2RA, IGFBP2, CCNT1, GPR39, PTPN2, TBP, CRHR2, DNMT3B, CRTC2, ABCC11, MAP1LC3A, LARP6, HSD11B2, BBS12, NR1I3, SERPINF1, IGF2R, CTCF, HCN4, WFS1, APLNR, G6PD, TULP4, SHBG, IFNG, IGFBP3, SLC38A4, BMP7, CXCL3, FGF8, TAC4, PBX1, INSR, STAT5B, AR, SOX5, CDKN2A, ACCS, BCDIN3D, MAP4K3, CCL13, IL9, SQSTM1, NEDD4L, LEPR, APOB, CYP27A1, CAV3, ADH1B, RGS3, SULT1A1, FSTL1, MAT2A, INHBB, PTGES, UNC5C, NGB, DNMT1, CCL5, TFAP2B, NT5C, E2F5, ELOVL2, MGST2, ANGPTL6, IPMK, THADA, TNNI3K, CNTFR, BSCL2, OSBPL11, UBL5, RGS16, FGF2, ALOX12, LPAR6, CHD7, CEACAM5, ABCG8, DEFA1, DGKG, SIRT6, AQP3, MAFA, AMY2A, HLA-G, ACP1, ZC3HAV1, PCK1, STAT4, HDAC3, ACAT2, RB1, NGF, TBCA, GGT1, FDFT1, IL1B, VIPR1, GCK, MAPK3, MT3, LCLAT1, ADCYAP1, BSX, IL7, NT5C2, TLR4, DCN, MAP3K14, BMPR2, GPR55, STAT3, EHD1, CAMK1, BRAF, MAP4K5, CP, EBP, TNF, VIM

Column: pone.0146759.s002.xls-Table_F-Unnamed_3
Caption: an independent set of 33 genes reported in obesity literature (See Table A in **S2 File**)  Tables A through J are present in this document.(XLS)  Click here for additional data file
Genes (380): HSD11B1, OPA1, AKT1, HSPA5, NCOR2, HMGCR, ADRA2B, LEP, PCK1, XYLT2, IRF6, SGK1, BDNF, SFRP1, MCHR1, ISL1, SLC6A3, ADAMTS8, HMGA1, ABCA7, ADM, TCF3, HTT, PROX1, MEF2C, E2F4, FFAR1, SMAD3, PRLR, ASPA, JAK2, GAS6, PEG3, CCN4, ACACA, SOAT1, ID2, PON3, EPAS1, IDE, HNF4A, IGF1, ADRA2C, CRHR2, LDLR, MEST, SCD, AEBP1, ESR1, H6PD, INSIG1, C2, ATP1A1, TXNIP, FSHR, AGTR1, ANGPTL4, APAF1, SERPINE1, LIPE, GPD1, GDF3, PAX6, NLRP3, SLC25A5, ASAH1, BMP4, FOSB, NR1H2, PRCP, DGAT1, PRKAA2, PRL, AGO1, SOAT2, PGR, CYP26B1, DVL1, CCR2, ADIPOQ, CCKAR, IL6, APOA4, HDC, THRA, TSHR, TUBB4B, IGFBP3, CNR1, TWIST1, ACE, ADRA1A, RET, CNR2, FOXA2, GPD2, IRS1, SRGN, PTPN11, NCOA3, LPIN3, CIDEA, LRP1, AHSG, OPRM1, SDC3, TCF4, MTG1, FAS, IL6R, AGPAT2, NAMPT, MERTK, VGF, LPIN2, GIP, PRDM16, CAV1, YY1, SMG1, PON2, VDR, BSCL2, HMGA2, GAMT, RETN, AFP, TRIB3, CETP, APOD, APOA5, FGF21, NTSR1, RUNX1T1, HTR6, MC5R, HNF1B, NCOA1, MIF, KLF5, CISH, CARTPT, GATM, CNTF, HDAC3, RHOQ, LIPC, AQP7, ADRA2A, DPT, RBL1, STAT3, MC3R, PCK2, NOS3, STAT1, C3, MEF2A, FOXO1, CCL2, TRH, RAI1, AGTR2, KLF2, CTNNB1, CD36, NRTN, SREBF2, ANGPTL6, SLC2A1, SPARC, AKT2, E2F1, APOA1, AKR1C3, SELE, ARNT2, PPP1R3A, HSD3B1, PRLH, NTRK2, SOX8, NDN, SLC6A14, GHRH, SMAD4, KLF15, INSR, LIPA, EIF4EBP1, SP1, NPBWR1, POMC, GNG3, BMP7, GRM5, LHB, HCRTR1, SLC6A8, ATF3, BRD2, IFI27, CFD, DAG1, GPHB5, CAPN10, HCAR2, OSM, MSTN, REN, BMP3, TYK2, CYB5R4, EBF1, PTGIS, ACSM3, ACVR1C, EGR2, ADAMTS1, RORA, THRB, ZFP36, HTR1B, PACC1, INPPL1, DLK1, ADRA1B, CPE, UBL5, NMBR, GLP1R, ABCA1, NHLH2, NMB, FGF2, SIK2, PLTP, NRIP1, CELF1, ID3, FFAR4, GHSR, LTA, GHRHR, FABP4, LPL, PRKCQ, INSIG2, PTPN1, PON1, CLOCK, HNF1A, GSK3B, KLF6, KLF7, VEGFA, RBL2, ADAM12, LIF, GCK, CBL, CCND3, DRD4, HABP2, PDX1, IRS2, MAOA, MEF2B, XBP1, FOXC2, LCAT, F11R, NPY, NOS2, GNB3, PARP1, NTS, PDE3B, SIM1, ABCC8, GIPR, ERBB2, ADA, CYP7A1, SLC5A1, CHRM3, TNFRSF1B, FTO, DECR1, CYP19A1, GCH1, CRTC2, VIPR2, GCGR, FGF1, GYS1, PRLHR, UCP3, CLK4, NR2F1, SREBF1, CTNNBL1, CRHR1, GAD2, LRPAP1, FOXA1, UCP1, SORBS1, GRB14, CYP26A1, PNMT, WNT3A, GATA4, BMP2, PCSK1, DDIT3, FGF14, FABP7, SCARB1, DBH, UCP2, SLC2A4, ESR2, RS1, PLOD1, CRH, IDH1, IFRD1, NR3C1, EBF2, SLC6A4, WNT5B, CAV3, DRD2, GPX1, HCRT, CCK, MEF2D, APOA2, SLC2A2, ATP8A2, PDIA6, MAPK8IP1, FABP2, SOX18, CYP8B1, HSPA1A, LPIN1, ADRB2, ADRB3, LMNA, WDTC1, TUB, FDFT1, GAL, IGFBP6, COMT, HTR2A, IGF2, PMCH, MC4R, EIF4E, PTEN, DGAT2, PRRT2, BMP6, FGFR2, RPS6KB1, CREB1, AHR, SQLE, SDC1, ICAM1, HTR2C, NR0B2, CISD1, CCKBR, ARID5B, GAST, GPHA2
